Paper: PMC11330498
Source: Rummagene, which extracts columns of genes from supplementary tables. Genes are given as human symbols even where the study used another organism, and not in the table's order.

Column: 41419_2024_6942_MOESM1_ESM.docx-2-Gene
Genes (14): ATP6V0D2, BASP1, DGAT2, GAPDH, ITGA7, LIFR, MTA1, MTA3, NANOG, PRKACB, SOX2, TNF, TRIM21, ULK1

Column: 41419_2024_6942_MOESM1_ESM.docx-3-Gene
Genes (6): GAPDH, LIFR, MTA3, PRKACB, TRIM21, ULK1
